Gene lists read by software from the paper's tables and supplementary files (Rummagene). Names were converted to human gene symbols, whatever the organism studied; row order is not kept.

Genes (7): C2 C7 TF C4A C3 C5 C6
Column: main.nxml--Samples
Caption: by RP-HPLC that included the phenolic acids and flavonoids (Table 8) and monomeric anthocyanins (**Table 9**)  Monomeric anthocyanin composition (mg/L) of red wines spiked with volatile phenols (TF) and after treatment with activated carbons with different physicochemical characteristics (C1–C7)TFC1C2C3C4C5C6C7

Paper: PMC5394215
